Source: Rummagene, which extracts columns of genes from supplementary tables. Genes are given as human symbols even where the study used another organism, and not in the table's order.

Genes (10): HLA-DPB1, HLA-DQB1, MS4A4A, CD8B, CD163, HLA-DRA, IRF5, CD8A, HLA-DPA1, VSIG4
Column: tcr-10-11-4870.nxml--Markers
Caption: HLA-DPA1 (r=0.107), NRP1 (r=0.178) and ITGAX (r=0.107), and all were statistically significant (Figure 6, **Table 3**)  Relationship of TRIM6 overexpression to the markers of immune cells in LUAD tissues from the ENCORI databaseCD8ACD8BINOS (NOS2)IRF5COX2 (PTGS2)CD163VSIG4MS4A4ACD66b (CEACAM8)CD11b (ITGAM)HLA-DPB1HLA-DQB1HLA-DRAHLA-DPA1BDCA-1 (CD1C)BDCA-4 (NRP1)CD11c (ITGAX)

Paper: PMC8798981
